Paper: PMC11489592
Source: Rummagene, which extracts columns of genes from supplementary tables. Genes are given as human symbols even where the study used another organism, and not in the table's order.

Column: 41467_2024_53318_MOESM4_ESM.xlsx-Figure_S5b_WT-Unnamed_2
Genes (28): ACKR2 ARHGEF15 ATP5PF BAG6 C12orf57 C4A C5 C6 C6orf47 C7 C9 CD80 CENPX CLIC1 ENPP3 F5 F7 F8 F9 GPANK1 MAB21L3 MSH5 NDUFA2 PRB3 RLN2 UBA7 USE1 WHR1
